Paper: PMC9798441
Gene lists read by software from the paper's tables and supplementary files (Rummagene). Names were converted to human gene symbols, whatever the organism studied; row order is not kept.

Column: v1.xml-Table_1-Abbreviation
Genes (6): NR1H4, NR1I2, SLC10A1, SLC10A2, SLCO1A2, VDR
